Paper: PMC5341955
Source: Rummagene, which extracts columns of genes from supplementary tables. Genes are given as human symbols even where the study used another organism, and not in the table's order.

Column: oncotarget-07-72941-s003.xlsx-FC_1_5-Gene_Symbol
Caption: microarray analysis (Approval in Supplementary Information S1), suggesting 1338 genes (fold change > 1.5) (**Supplementary Information S2**)
Genes (1242): TICRR, CCDC136, CYP24A1, ITGB8, PRDM1, TMOD2, BORA, SMARCA2, TMT1B, AKAP6, TRIM2, SGF29, LDB1, GNAI1, CCN6, TIMD4, FAM161B, GPX8, GPR34, NUSAP1, RNF144B, MYOCD, TEAD1, MTCL3, KIF15, PTTG1, MMP12, HSPA4L, AK4, SLC16A6, KIF11, H3C7, H2BC17, CD96, RPS6KA6, IL18, PM20D1, UPK1A, DAB2, NEDD4L, PCDH10, HELLS, LGI2, CSTA, PPP1R12A, HJURP, CYTIP, FBN1, MSRB3, TFPI2, CEACAM6, SLC9A9, CLIP3, LOX, H3C4, PTCHD1, CDKN3, NR3C2, HOXA13, TCEAL2, WDR17, SRGN, PRDM6, NOVA1, CHIC1, TGFBI, STK39, CD84, CXCL16, LONRF2, GAB1, C1orf162, CWH43, CTSS, HMMR, RNF214, NCAPG2, ZNF462, PLSCR4, KPNA2, TNFSF8, SFRP2, RYR2, TREM1, ARL4C, ARHGAP1, KLHL42, PDCL3, THEMIS2, SLFN5, OSBPL1A, TNS1, IL13RA1, PDK4, PARD3, FCGR3B, SPARCL1, TMX4, EPHX2, ASPM, XRCC2, VSTM4, TXNIP, CD68, GK, OLFML2B, EIF1AY, TNC, BMPR1A, PDZRN4, PCDH7, KLHDC2, GBP2, MS4A4A, SVIP, DSTN, MYOC, RUMY3, KNSTRN, THY1, SERPINB12, INS, MPEG1, CCL3, PGR, DUSP19, ZFP3, MT1A, KDELR3, PRC1, ZNF827, RAP1A, ATL2, PCDHB8, SPINK13, MTFR2, KIF13A, ZWILCH, SCGB1A1, IGIP, ZNF486, ZMYND11, LY96, PLCB1, SCUBE2, ARL4D, GCNT4, RUMY1, EMB, CCDC69, CDC42BPA, EGFL6, ARHGEF25, TIMP1, CR1, INPP5A, METAP1, CFL2, ZNF33B, H2BC5, STAB1, VCL, KRT4, SFRP4, SALL2, TMEM47, DMD, FBXO3, TNFAIP6, IL17RD, CPM, CCDC146, FAXC, PRKCB, DSG1, CRYZ, HAS2, CENPF, MYO9A, STEAP4, DIXDC1, AMY1B, ITGAM, ASPN, KIF18A, IL1B, TPX2, MS4A6E, PLCD4, SAT1, TMTC2, PLBD1, KMO, LY86, MCM10, NEGR1, ZC3H12C, PLCL1, TRIP13, TSPYL5, LYPD6B, DCP1B, ATP13A3, ATAD5, SLC2A12, STXBP4, TLR6, AMOTL1, ADGRA3, B4GALT1, HLA-DMA, HLA-DRA, TACR2, SLC6A6, TSHZ3, LMO3, JAM3, PRELP, RNF38, COL12A1, PBX1, H2BC9, E2F8, PLTP, CPXM1, ZNF154, TARS3, JMY, HLA-DPA1, TMEM245, NRAS, NDNF, MEIS2, RRM2, NNMT, RCAN2, HEMK2, BTBD16, PLAUR, DOCK4, SNX10, PREX2, STAC, IRAK3, COL21A1, EPM2AIP1, ASPA, HSD17B2, GLI3, COL19A1, CD37, TUBE1, ADA2, CPVL, SLCO2B1, CNTN3, H2AC8, CLEC12A, PELI2, FLRT3, BCL2L11, IPO8, AR, PIK3AP1, PGM5, ACACB, H3C2, LPA, ADIPOQ, SIRT1, ADH1C, LGR5, SRD5A2, RARB, MTAP, PLP2, BLM, EREG, RAVER2, SCD, PLEKHA5, TOX, CXCL5, REEP1, ZNF512, HIPK3, NADK2, ADAMTS1, ANTXR2, LIFR, BMERB1, BRIP1, MEDAG, SGCB, BCLAF3, LEAP2, EIF4EBP2, FCGR2A, BRI3BP, BAMBI, TOM1L1, IL6, C7, PCLAF, HSD17B6, NAMPT, ARL17A, RPS6KA5, FGF10, CEP126, DGKE, TFEC, CNN1, PARVA, NLRP3, CASQ2, TMTC1, ECT2, RTL8A, DSC2, GPR15LG, ZEB1, SMDT1, PDLIM3, THEM5, ZC3H12B, GNA14, MAOA, BMAL2, ZSWIM5, RAD51AP1, DIAPH3, SORCS1, ABCA8, CCNB2, FAT3, ATE1, NT5DC3, RTKN2, ADPGK, ANGPT2, NDC80, WLS, FBP1, CCSER2, ZER1, KPNA5, PBK, LRRC49, EPS8, ID1, ITGBL1, H2BC11, KANK2, ID4, CCNA2, ACSL1, IFT38, VSIG4, MEST, FREM1, C1QC, LDOC1, ZNF292, LYZ, PRUNE2, SACS, FAM111B, ZNF483, GJB6, CCNB1, PPBP, MARK1, TSHZ1, ITGA8, ANXA1, TNFRSF11B, MS4A6A, COL3A1, RASEF, GASK1B, ASB5, MEIS1, C2, PDE7B, PLA2G4A, EGR1, ARMCX1, SLIT2, MYEOV, ACAT1, UST, SQLE, DPY19L2, SYT11, KRCC1, CHEK1, DHCR24, MTURN, GTF2A1L, CNTLN, RACGAP1, PITX2, IGFBP5, TRPC1, SMC4, CAMK2G, ATP1B3, ADAM12, TMEM35A, ITPKB, FPR2, GULP1, STXBP6, TAF9B, ENTREP1, TLE5, CES1, SLC24A3, KLRC4, H3C15, USP9Y, THBS1, ANKS1B, LMOD1, ADAP2, SHCBP1, POLQ, CDH5, CALCRL, BICC1, FBXO30, ANAPC16, KCND3, KIF20B, NUF2, YAP1, MYEF2, SOX5, H2BC14, CHI3L1, SERPINB13, KCNN3, DPT, NLGN1, SRGAP2, ERP27, AKTIP, EYA1, DCHS2, RNASE6, TJP2, TRPA1, SULF2, MAOB, CDK1, TBCEL, PRR11, HSPB6, HBA2, JAM2, PRKAA2, MERTK, ROR1, TYROBP, NR1D1, CXCL13, KAT6B, NPAS2, ZC3H6, CH25H, FRK, TCEAL1, MYLIP, ADCY9, SLC2A3, TYMS, KCNQ5, ILK, CDCA2, MAP3K20, BKGD, CCN4, PARM1, CKAP2L, FGD4, CDH3, SLMAP, FLVCR2, PTGER4, PLAU, KRT6A, MELK, PRRX1, CXCL2, CACNA1H, RASGEF1B, PCP4, MCTP1, ANXA10, GIN1, CENPU, MYOM1, A2ML1, MT1G, KIF2C, SPART, GKAP1, SACK1B, PDE8B, CYP4F3, SLC23A2, H2AX, MBNL3, H2AC19, PLCB4, RORB, LGMN, NTNG1, NCCRP1, CRY1, DDX6, RAB23, CEP85L, KCNE1, IL1RAPL1, PIERCE2, CC2D2A, ALDH6A1, TCEAL8, PRKAR2B, PCM1, CCND2, KIF4A, ELL2, IL33, MYH11, PLK4, PLPP3, PROM1, SPINK1, SORBS2, DMBT1, AFF3, TGFB1I1, PLXNC1, CD93, ACTA2, FOXF2, NUMA1, PTBP2, SYNM, CDC7, RCC2, CKS2, HMOX1, PCDH18, DPP4, MYL9, MRC1, HLA-DQB1, CP, RAB27B, PLK1, USP47, ARHGEF9, KANSL1L, KYNU, ASXL3, BUB1, TSTD1, UNC5C, USP28, NQO1, CYP4B1, CXCL14, SEMA3E, NETO2, CCDC60, MFAP4, DET1, FNDC1, TSPAN13, ADGRG6, SLC14A1, MMP9, SPINK5, CD180, OPTN, USP12, CLINT1, GNAL, CDCA8, CAVIN2, FILIP1, SEMA3A, PPP3CB, PAK6, SLITRK3, KIZ, SHISAL1, SCN11A, CHRDL1, FOLR2, KIT, CLIC4, SERPINB2, APOC1, ABO, SCARA3, UFSP2, TACC2, EPYC, RCAN1, VEZF1, NPL, HCFC2, VCAN, GALR2, DYNC2H1, KRT16, SRGAP1, PTPRC, FCER1G, LRRK2, TOR1AIP1, BCAT1, LRRCC1, CASC3, CPNE4, ASB2, NHLRC2, POLE2, AKT3, CNFN, NCAPG, ARHGAP11B, PI3, H3C1, UAP1, MICU3, NT5E, EMP1, HORMAD1, RNF180, PTCH1, ACTG2, DLGAP5, SORBS1, CMYA5, SCEL, ZDHHC2, LONRF3, DNAJC1, S100A9, ANO5, HHIP, PKD2, GADD45B, KIF14, DHRS2, HABP4, ARRB2, ACTN1, BTBD10, PLN, RIC3, SLC25A27, POSTN, FPR3, TDO2, MAPT, AMOT, LCP1, STARD9, C3orf70, TLR3, CIT, MBD5, CDH19, CPD, RYR3, CENPK, RANBP3L, MAP3K8, CDR2, SESTD1, NEIL3, DST, IFT46, KRT5, ZFYVE9, ZMAT1, ELF5, CIMAP3, COL4A1, CLCA4, STK26, ANPEP, SYNE1, UCP2, PGBD4, FANCD2, CD4, HPGD, SGK1, PALMD, KLHL41, TTLL7, SLC16A10, SELL, UTY, ZNF134, HMSD, CD163L1, TLE1, ARHGAP11A, AKR1B10, TOP2A, PPP1R3C, H3C8, NEXN, PARP15, IQGAP3, SPATA6, IGF1, FIGN, MYBL2, NCF2, NRARP, PRICKLE2, CACNA2D1, SCIMP, P2RY14, GRIP1, CACNB2, HBB, RBPMS2, AMY2A, AQP9, BTC, HILPDA, HOXA11, PRKG1, FAXDC2, FYB1, CDC42EP3, CXCL8, SKA3, PAIP2B, MMP19, CDH13, SLC9A4, NFIX, SBSPON, HSDL2, SLA, DTL, CEP55, TSPAN1, RASSF2, MTMR8, SLC8A1, ATP11A, MOB2, CNKSR2, CALD1, CCR1, TJP1, ENPP5, DGKB, FCGR2C, TNIK, OIP5, RNF150, AURKA, STX11, GSTM3, ABCD2, TFRC, KLF12, MATN2, ARAP2, IL2RA, ABCA9, DTNA, C1QB, SELE, CENPI, PAPSS2, MUC15, SNX19, CAPNS2, TLR2, TBX15, PTGIS, C5AR1, CCL3L3, LCP2, DES, STOX2, THBS2, SPP1, IFI30, GPRIN3, CWF19L2, MFAP5, RUMY4, MYO3B, DOK6, PTHLH, HAVCR2, IQGAP2, TLN1, SH3BGRL2, CDC6, IL13RA2, TLCD4, ZBTB20, KATNAL1, NCS1, ABCA6, EPHA3, ADCY2, FMN1, FYCO1, LPL, SLC1A3, CSGALNACT1, ALDH3A2, TAGLN, CRBN, MLLT11, CD86, SGPP1, LMNB1, PARPBP, INHBA, PTGS1, FAP, PDE5A, ATP9A, LRCH2, TMPRSS4, FOXM1, PTX3, SGO1, PYGO1, EPHA7, HIF1A, PDIA4, CLEC4E, ACADSB, HACD1, STK17B, MPDZ, MAD2L1, UBE2C, GTF2IRD2, MT2A, RAB11FIP2, FLNC, EXO1, BHMT, INA, CASP14, COL4A5, WDHD1, ACER2, BRCA2, CYP1B1, SMPDL3A, CIP2A, CTBS, MIS18BP1, SNX31, EGLN3, GNE, TMEM116, IFNGR1, PTH2R, TNFRSF21, BGN, NBEA, STX2, ABCA12, EXOC6B, NFE2L3, RNPC3, CPED1, PGD, CCNE2, CEMIP2, EZH2, SULF1, SNX25, PRKD1, CHRM3, RAB9B, PDE9A, IRAG1, GALNT1, GLA, CCL18, ARL6IP1, TPM1, ZBTB18, FLNA, CSF1R, FPR1, SEL1L3, TBL1X, GLP2R, FCGR1A, MAP1A, PRG4, DENND4C, SKA1, CXCR4, ADH1B, CXCL1, CTSC, MT1X, VNN2, ZRANB1, CSRP1, TACR3, ST8SIA1, CYP3A5, ITPR1, CCN2, FCGR3A, CNTN1, ROCK2, FAM20A, HBA1, CD53, CLEC5A, GATA6, FSTL1, HPSE2, FANCI, RCOR3, PLD3, CHRM2, LYN, DENND2B, RABGAP1, EZH1, SCIN, COL1A2, NEDD4, PECAM1, PLPPR4, GALC, SLC4A4, ARHGAP18, RBP7, TMOD1, ACACA, SLC22A3, C18orf54, TBX3, PHLDA1, SLAMF8, H2AC4, H2AC17, CIART, SLC11A1, AADACL2, DOCK2, ITGA1, WNK1, NIBAN1, DOCK10, KCNMA1, ADGRD1, KRT14, BCL2A1, CDC25C, ARHGDIB, NRP2, SETBP1, TTK, MKI67, MMP13, H2BC3, SLC7A7, DDX42, MSR1, CGNL1, DORIP1, H3C10, ANG, WFDC10B, GSTA4, AKR1C2, RBPMS, CREBRF, FLOT2, PATJ, AASS, TANC2, RNASE1, ZDBF2, MNDA, EIF4E3, KL, CLSPN, ADGRB3, CRTAC1, EMP2, ACO1, ESCO2, TPM2, VCAM1, TBX20, SEMA3D, IPMK, RYK, ADH5, NFIB, PCCA, TRIM31, ZHX2, FSTL5, ADAMTS4, AURKB, ARHGAP6, BTK, OLR1, TBX5, IL1R1, STXBP5L, ANXA6, SAXO6, PDE4D, BMP5, CD163, COL5A2, MARF1, GPX2, STIL, CEACAM5, TUBD1, AREG, CKB, TOX3, LIPK, RLF, APMAP, PIGR, PLA2G2A, FERMT2, ARL14EP, C12orf75, RASSF6, SPRR1A, CYP2J2, F13A1, PIP4P2, KAT2B, CENPN, FZD7, EDNRA, ATP8B1, RBMS3, ZBTB4, C3AR1, PLA2G7, CYBB, ZFHX4, ANO6, H3C13, CTTNBP2, SYNPO2, P2RX1, TGFBR3, LEP, AKAP1, PDE1C, LRIG3, ARHGAP20, H3C3, MS4A7, SLC18B1, MS4A1, ATP8B4, CCL2, ZNF25, C1orf21, CGRRF1, SATB1, ARHGAP28, TM4SF1, CR2, IL10, HSPB8, KIF20A, SPOP, SCMH1, SGCE, PPP2R5A, CD36, NOL4, FOXF1, PEG3, CLEC7A, ITPR2, KNTC1, CEP170, FMNL2, IFTAP, PPP1R9A, CAP2, SNRPN, CCND1, CD14, ZSCAN23, KMT2A, SPRR1B, COL10A1, CD109, BAG2, COL11A1, MXRA7, ZNF654, SLC44A5, ALDH1B1, PDZRN3, MAP1B, PYGB, SVIL, HLF, PYGM, TFF1, ADAM17, DDX24, ARHGAP10, PCBD1, GJB2, ARHGEF12, KNL1, SLC6A14, POU2AF3, CTHRC1, NCAPH, FBXO32, E2F7, JCAD, SPRR3, RRAS, GEN1, IGSF6, SMIM10, FHL1, PJA2, SLITRK6, ACTC1, H3C12, FOXP2, SLC38A4, BEND7, ZFP36L2, MS4A14, CDC20, FAM229B, POPDC1, FCGR2B, ZBTB44, RUNX1T1, NEK2, COL1A1, CERS3, SAMSN1, CACHD1, HCLS1, MID2, KIF23, EVI2A, GPR65, KLHDC1, PLEK, KITLG, UBE2T, CENPE, FRMD6, H4C4, B4GALT4, FNBP1, NCAM1, PARD3B, SPARC, COMP, HLA-DRB4, H2AC11, DEPDC1, NLGN4Y, MAMDC2, SERPINE1, SCN7A, CDIN1, PELO, LAPTM5, NTS, CD209, PGLYRP3, RUMY2, DSG3, NRXN1, CKAP2, ATP1A2, RBFOX3, DYNC1I1, CLIP4, GREM1, FGL2, CX3CL1, ADHFE1, BTBD3, CCNG1, H2BC12, NR1D2, ADAMTSL3, ST8SIA4, FRRS1, CD28, LRFN5, ANLN, MMP1, TMEM45A, TSPAN2, SLC25A4, OLFM4, OAS2, ITGAX, LYPD3, EVI2B, THSD7A, HEXA, MMP16, LPP

Column: oncotarget-07-72941.nxml--Symbol
Caption: **1**  List of primers for qRT-PCRTRPM7ACTBCAMK II BCALM1CALM3PPP3CAPPP3CBPPP3CC
Genes (7): CALM1, ACTB, TRPM7, PPP3CC, CALM3, PPP3CB, PPP3CA
